Gene lists read by software from the paper's tables and supplementary files (Rummagene). Names were converted to human gene symbols, whatever the organism studied; row order is not kept.

Genes (50): ACY1, MVD, ADAMTS4, FZD4, FEZ1, PPP1R10, THRB, RASGRP3, SLC1A4, PAH, ATG16L2, CSAD, REEP4, ZNF467, UBE2L6, CD14, GPI, TBC1D8, HNRNPL, LIN7A, MMP15, MBL2, INSIG1, GPD2, NSDHL, TMEM64, GAA, SIX5, BTG2, MPV17L, APOA1, ABCB11, RAP1GAP2, ALDH1B1, FABP3, INHBE, INHBA, JCHAIN, MZB1, IDI1, ETNPPL, CA2, CYTH4, BAAT, SULT1B1, ALDH8A1, SORBS3, NUDT19, FDPS, SREBF2
Column: Supplemental_Material.pdf-5-GeneName

Paper: PMC12758402
